Paper: PMC7181500
Gene lists read by software from the paper's tables and supplementary files (Rummagene). Names were converted to human gene symbols, whatever the organism studied; row order is not kept.

Column: 12974_2020_1816_MOESM1_ESM.docx-0-Name
Caption: and m18s were manufactured by Eurofins MWG Operon (Ebersberg, Germany; for primer sequences see **Suppl. Table S1**)  Additional file 1: Fig. S1. Physical condition of animals is not affected neither in APP/PS1 mice nor by FPR ligands. To analyze the animals physical condition we used the Morris water maze. The average speed [m/s] of the flagged trials were recorded for each animal. There were no differences regarding the condition between the groups (two-way ANOVA with Turkey’s post hoc test). The data represent mean + SEM, n>11. Fig. S2. Illustration of Morris water maze training trials To investigate long-term memory we used the Morris water maze test. To analyze the learning process we used the latency time [s] of the training trials (1-12). Learning curves are separated for a better overview in A) WT group and B) in APP/PS1 mice group. The findings demonstrated that the animals improved their performance over one day (trial 1-6). Data represent mean + SEM; n > 11. Fig. S3. Quantification of amyloid-β 1-42 phagocytosis of microglial cells by flow cytometry. Cells were isolated from adult mice brains 3h after intraperitoneal injection of methoxy-04. Exemplary graphs of each group shows the evaluation of the phagocytosis rate (Q2). Fig. S4. FPR modulation does not affect astrocytes in APP/PS1 mice A) GFAP positive cells/mm² in the hippocampus where increased from WT control to APP/PS1 control mice.B) Also in the cortex we could see the same increased amount of GFAP positive cells in APP/PS1 control mice compared to WT control (n>15) C) Exemplary anti-GFAP staining’s of WT, APP/PS1 and APP/PS1+Boc2 mice in the cortex. D) Relative expression of Gfap mRNA in the hippocampus showed no differences but E) in the cortex we detected an increased Gfap mRNA expression in APP/PS1 control mice (n>6, ). Scale bar c 50 μm. Shown are the mean values of each group with SEM. Two-way ANOVA with turkey test *p <0.05 **p<0.01 ***p<0.001 ****p<0.0001. Table S1. Used primer pairs with sequences, specific annealing temperature and supplier information
Genes (7): IDE GFAP GDNF TBP NGF BDNF RPL13A
